Paper: PMC7435270
Source: Rummagene, which extracts columns of genes from supplementary tables. Genes are given as human symbols even where the study used another organism, and not in the table's order.

Column: 41598_2020_70894_MOESM1_ESM.xlsx-BF_3BCs-Unnamed_10
Caption: obtained for all the GWAS with significant SNPs and are available as Supplementary Information **S1**  Supplementary Information 1
Genes (27): ADAMTS6, RNF180, SLC3A2, MACROD1, CAPN1, SHANK2, QTGAL, GIMD1, CCS, CD180, PPP6R3, IPO11, DEAF1, KIF2A, LRRC56, SLC22A8, MYRF, TBCD, DNAJC1, F5, ANK2, ANO9, NDUFV1, WDR45B, MAST4, PDE4D, ZSWIM6

Column: 41598_2020_70894_MOESM2_ESM.xlsx-LD_BCs-Unnamed_10
Caption: the FA composition in backfat and in IMF are listed on the Supplementary Tables **S1**  Supplementary Information 2
Genes (14): CCDC18, KNDC1, HPS6, FBXW4, ARMH3, GBF1, FNBP1L, BTRC, DNMBP, MAVS, SUFU, PAX2, USP25, CALY
